Gene lists read by software from the paper's tables and supplementary files (Rummagene). Names were converted to human gene symbols, whatever the organism studied; row order is not kept.

Genes (1362): A2M ABCB1 ABCC9 ABI3BP ABLIM1 ACAP1 ACKR1 ACSL1 ACTA2 ACTB ACTG1 ACTN1 ADA2 ADAM28 ADAMTS1 ADAMTS4 ADAMTS9 ADCY3 ADCY4 ADGRA3 ADGRE2 ADGRE5 ADGRF5 ADGRL2 ADGRL3 AEBP1 AFAP1L1 AFDN AFF3 AFG2A AIF1 AK2 AKAP12 AKAP13 AKT3 ALCAM ALDH1A1 ALDH1A3 ALOX5 ALOX5AP AMN1 ANGPT2 ANKRD44 ANKS1B ANP32B ANP32E ANTXR1 ANXA1 ANXA2 ANXA3 ANXA5 AOAH AOPEP AP1S2 APBB1IP APBB2 APLP2 APOA1 APOBEC3C APOC1 APOE APOLD1 APP AQP1 AR AREG ARHGAP1 ARHGAP11B ARHGAP15 ARHGAP18 ARHGAP26 ARHGAP29 ARHGAP30 ARHGAP31 ARHGAP42 ARHGDIB ARHGEF12 ARL15 ARL4C ARL6IP1 ARL6IP5 ARPC2 ASAH1 ASAP1 ASPM ASPN ASRGL1 ATAD2 ATF2 ATF3 ATP1B3 ATP2B1 ATP2B4 ATP5MC3 ATP5MF ATP5MJ ATP6V1H ATP8B1 AURKA AUTS2 AVPR1A B2M B4GALT1 BACE2 BACH2 BANK1 BASP1 BAZ2B BCAM BCAS4 BCAT1 BCL11A BCL11B BCL2A1 BEX1 BEX2 BEX3 BEX4 BGN BHLHE40 BHLHE41 BICC1 BICD1 BIRC3 BIRC5 BLNK BMP7 BMPR2 BNC2 BNIP3 BST2 BTG1 BTNL9 BUB1 C11orf96 C12orf57 C12orf60 C1QA C1QB C1QC C1R C1S C1orf162 C1orf54 C2 C3 C5AR1 C8orf33 CA12 CACHD1 CACNA2D1 CADPS2 CALB2 CALCRL CALD1 CALHM6 CALM1 CALM2 CALU CAMK2D CAPG CAPZA1 CARMIL1 CAV1 CAV2 CAVIN1 CAVIN2 CAVIN3 CBL CBLB CBR4 CCBE1 CCDC102B CCDC170 CCDC34 CCDC80 CCDC88A CCL2 CCL3L3 CCL4 CCL4L2 CCL5 CCN1 CCN2 CCNB1 CCND2 CCNL1 CCSER1 CD14 CD163 CD2 CD24 CD247 CD34 CD36 CD37 CD38 CD3D CD3E CD3G CD4 CD44 CD52 CD53 CD55 CD58 CD59 CD63 CD69 CD74 CD79B CD83 CD84 CD86 CD9 CD93 CD96 CDC20 CDC42BPA CDC42SE2 CDCA8 CDH1 CDH11 CDH13 CDH3 CDH6 CDK1 CDK17 CDKN2A CDKN3 CEBPD CELF2 CEMIP CEMIP2 CENPE CENPF CENPP CENPU CENPW CEP55 CEP85L CFH CFI CHCHD10 CHD7 CHD9 CHI3L1 CHN1 CHODL CHST11 CIITA CKAP2 CKS2 CLDN1 CLDN3 CLDN4 CLDN7 CLEC2D CLEC7A CLIC4 CLMP CLNS1A CLU CMIP CMSS1 CNKSR3 CNN3 COBLL1 COL11A1 COL12A1 COL14A1 COL15A1 COL16A1 COL18A1 COL1A1 COL1A2 COL3A1 COL4A1 COL4A2 COL4A5 COL5A1 COL5A2 COL6A1 COL6A2 COL6A3 COL6A6 COL8A1 COLEC12 COPG2 CORO1A COTL1 COX5B COX6C COX7B COXFA4L3 CP CPE CPEB4 CPNE4 CPNE8 CPVL CPXM1 CREM CRIM1 CRIP2 CRISPLD2 CRLS1 CRTAC1 CRYAB CSF1R CSGALNACT1 CSMD1 CSRP2 CST3 CSTPP1 CTBP2 CTHRC1 CTSB CTSC CTSD CTSH CTSK CTSL CTSS CTSZ CTTNBP2NL CXCL12 CXCL14 CXCL16 CXCL2 CXCL6 CXCL8 CXCR4 CYBB CYBRD1 CYC1 CYRIB CYTIP CYYR1 DAB2 DACH1 DAPL1 DBI DCDC2 DCN DDHD2 DDR2 DDX5 DEK DENND1A DEPTOR DERL3 DGKG DGKH DIAPH3 DIPK2B DLC1 DLD DLGAP5 DMKN DMXL2 DNAI7 DNAJB1 DNMT1 DOCK10 DOCK4 DOCK6 DOCK8 DOCK9 DPH6 DPP4 DPYD DPYS DPYSL3 DRAM1 DRC11 DRC2 DSC3 DSP DSTN DUSP1 DUSP6 DYNC2H1 DYSF EAF2 EBF1 ECE1 ECT2 EDNRA EFCAB13 EFEMP1 EFHD2 EFNA5 EFNB2 EGFL6 EGFL7 EGFLAM EGR1 EHD2 EHD4 EHF EHMT1 EIF1 EIF2AK3 EIF4A3 ELAPOR2 ELF1 ELF3 ELK3 ELMO1 EMB EMP1 EMX2 ENAH ENAM ENG ENO1 ENO3 ENPEP ENPP2 ENTPD1 EPAS1 EPB41L3 EPB41L4A EPB41L5 EPCAM EPDR1 EPHA6 EPS8 EPSTI1 ERCC1 ERG ERRFI1 ESAM ESR1 ETS1 ETS2 ETV6 EVA1C EVL EXOC6 EXT1 EYA2 EYA4 EZH2 EZR F3 FAAH2 FABP4 FAM107B FAM114A1 FAM13C FAM162A FAM162B FAM174B FAM227B FAM241A FANCC FAP FBLIM1 FBLN1 FBN1 FBXL7 FBXO21 FCER1G FCGR2A FCGR3A FCHSD2 FCRL5 FDFT1 FEZ2 FGD4 FGF13 FGF7 FGFR1 FGFR2 FGL2 FILIP1L FKBP11 FKBP1A FLI1 FLRT2 FLT1 FMNL2 FMOD FN1 FNBP1 FNDC3B FOLR1 FOS FOSL2 FOXO1 FPR1 FRMD4A FSTL1 FTH1 FTL FUT8 FYB1 FYN GADD45B GALNT1 GALNT17 GALNT18 GARRE1 GAS1 GASK1B GBP1 GBP2 GBP5 GEM GFM1 GIMAP4 GIMAP7 GJA1 GJA4 GJC1 GK GLCCI1 GLUL GMFG GNA13 GNAI2 GNAQ GNG11 GNG7 GNGT1 GOLIM4 GPC6 GPHN GPM6B GPNMB GPR183 GPRC5A GPRIN3 GPX1 GRB10 GRB2 GRINA GRN GSN GSTP1 GUCY1A1 GUCY1A2 GUCY1B1 GXYLT2 GZMA H2AZ1 H2AZ2 H2BC5 H4C3 HACD3 HAVCR2 HBEGF HCK HCLS1 HCST HDLBP HECW2 HEG1 HERC1 HERPUD1 HES1 HIF1A HIGD1B HIPK3 HMGA2 HMGB2 HMGB3 HMGN2 HMMR HOOK2 HOPX HRH1 HS2ST1 HSH2D HSP90AA1 HSP90B1 HSPA1A HSPA1B HSPB1 HSPB8 HSPE1 HSPG2 HTRA1 HYAL2 ID1 ID2 ID3 ID4 IER2 IER3 IFI16 IFI27 IFI6 IFITM1 IFITM2 IFITM3 IGF1 IGF1R IGF2BP2 IGFBP3 IGFBP4 IGFBP5 IGFBP7 IGSF6 IKZF1 IKZF3 IL10RA IL18 IL1B IL1R1 IL1RAPL2 IL2RG IL32 IL33 IL6 IL6ST IL7R IMMP2L INF2 INHBA INPP4B INPP5D INSIG1 INSR IQGAP1 IQGAP2 IQGAP3 IRAG1 IRF1 IRF8 ISG15 ISG20 ISLR ITFG1 ITGA1 ITGA4 ITGA6 ITGAL ITGAX ITGB1 ITGB2 ITGB8 ITM2A ITM2B ITM2C IVNS1ABP JAG1 JAK1 JAK3 JAM2 JCHAIN JUNB KALRN KAZN KCNE4 KCNJ8 KCNQ1 KCTD12 KDR KIAA1217 KIF11 KIF14 KIF15 KIF20B KIF23 KIF26B KIF2C KIF4A KLF10 KLF2 KLF4 KLF6 KLHL4 KLK7 KNL1 KPNA2 KRT18 KRT19 KRT7 KRT8 KRTCAP3 KYNU LAIR1 LAMA4 LAMB1 LAMC1 LAP3 LAPTM4A LAPTM4B LAPTM5 LBH LCP1 LCP2 LDB2 LDHA LDLRAD4 LEMD1 LEPROTL1 LGALS1 LGALS3 LGALS3BP LGMN LGR4 LHFPL6 LIFR LILRB1 LILRB4 LIMA1 LITAF LMNA LMO3 LMOD1 LOX LPAR6 LPP LRIG1 LRRFIP1 LSAMP LSM4 LST1 LUM LXN LY6E LY96 LYN LYST LYZ MACF1 MAF MAFB MAGI1 MAL MAL2 MAML2 MAML3 MAN1A1 MANBA MAP1B MAP2 MAP3K20 MAP3K21 MAP3K8 MARCKS MAST4 MATN2 MBNL1 MCAM MCPH1 MCTP1 MDK MECOM MEF2A MEF2C MEIS1 MEIS2 MELK METTL9 MFAP4 MFSD1 MGLL MGP MGST2 MKI67 MLF1 MMP14 MMP2 MMRN2 MNDA MRC2 MRPL13 MRPS22 MRTFB MS4A1 MS4A6A MS4A7 MSH2 MSLN MSN MSR1 MSRB3 MT1E MT1G MT2A MTUS1 MUC1 MUC16 MX1 MXD1 MXRA5 MYCT1 MYH10 MYH11 MYH9 MYL12B MYL6 MYL9 MYLK MYO10 MYO1B MYO1E MYO1F MYO9B MYOF MYRIP MZB1 NAALADL2 NALF1 NAMPT NASP NCALD NCAPD2 NCKAP1L NCOA3 NCOA7 NCOR2 NDE1 NDRG1 NDUFA1 NDUFAF6 NDUFB2 NDUFB9 NDUFC2 NECTIN2 NECTIN3 NF1 NFATC2 NFIA NFIB NFIX NFKB1 NFKBIA NFKBIZ NID1 NKG7 NMU NNMT NOSTRIN NOTCH3 NOTCH4 NPAS3 NPC2 NPDC1 NR1H2 NR2F1 NR2F2 NR4A2 NR4A3 NR6A1 NREP NRP1 NSD2 NTAQ1 NUCKS1 NUF2 NUPR1 NUSAP1 OAZ1 OGN OLFML2B OLFML3 OLR1 OPTN OSBPL1A OSR1 OXNAD1 PABPC1 PALLD PALMD PARD3 PARP8 PATJ PAX8 PBX1 PCDH17 PCED1B PCGF3 PCMTD1 PCNA PCOLCE PDE1A PDE4B PDE4D PDGFA PDGFRA PDGFRB PDIA3 PDK4 PDLIM1 PDLIM3 PDLIM5 PDPN PEAK1 PECAM1 PFKFB3 PFN1 PHLDA1 PHLDB2 PICALM PIEZO2 PIK3C2A PIM2 PIP5K1A PITPNC1 PKP4 PLA2G2A PLAAT4 PLAC9 PLAT PLAUR PLCB1 PLCB4 PLCE1 PLCG2 PLEK PLEKHG1 PLEKHG4B PLEKHH2 PLIN2 PLOD2 PLPP1 PLPP3 PLPP5 PLS3 PLVAP PLXDC1 PLXDC2 PLXNA2 PLXNB1 PLXND1 PMEPA1 PMP22 PODXL POGZ POSTN POU2AF1 POU2F2 PPFIBP1 PPP1R12A PPP1R12B PPP1R14A PPP1R16A PPP1R9A PPP2R5C PPP3CA PRC1 PRCP PRDM1 PRELP PREX2 PRG4 PRKCB PRKCH PRKCI PRKDC PRKG1 PROCR PRRX1 PRSS23 PSAP PTGDS PTGER4 PTGIS PTN PTPN1 PTPN13 PTPN14 PTPN22 PTPRB PTPRC PTPRD PTPRE PTPRG PTPRK PTPRM PTTG1 PTTG1IP PUF60 PXN PYHIN1 QKI RAB13 RAB2A RAB30 RAB31 RAC2 RAD21 RAD51AP1 RAD51B RAI14 RALGAPA2 RALGPS2 RAMP2 RAMP3 RAPGEF1 RAPGEF4 RAPGEF5 RARRES1 RARRES2 RASAL2 RASGEF1B RASGRF2 RASGRP3 RASIP1 RASSF4 RB1 RB1CC1 RBM25 RBM3 RBM47 RBP1 RBP7 RBPJ RBPMS RCN1 RCSD1 RDX REL RERE RERG RESF1 REV3L RGCC RGS1 RGS10 RGS16 RGS2 RGS4 RGS5 RHEX RHOB RHOBTB3 RHOH RHOJ RIC3 RILPL2 RIMKLB RIPK2 RIPOR2 RNASE1 RNASE6 RNASET2 RNF130 RNF149 RNF152 RNF19A RNF213 RNLS ROR1 ROR2 RORA RPL21 RPL3 RPL34 RPL35A RPL7 RPL8 RPS15 RPS18 RPS19 RPS20 RPS3 RPS5 RPS6KA2 RPS8 RRBP1 RTN4 RUNX1 S100A10 S100A11 S100A13 S100A14 S100A4 S100A6 SAMD12 SAMHD1 SAMSN1 SARAF SASH1 SAT1 SBF2 SCAPER SCARF1 SCGB2A1 SDC2 SDHD SEC11C SEC14L1 SEL1L3 SELENOM SELENOP SELENOW SEM1 SEMA3C SEMA3D SEMA4A SEMA5A SERPINB9 SERPINE1 SERPINE2 SERPINF1 SERPING1 SERPINH1 SF3B6 SFRP2 SFRP4 SGK1 SGO2 SH2B3 SH3BGRL SH3BGRL3 SH3GLB1 SH3KBP1 SHANK3 SHC4 SHROOM4 SINHCAF SIPA1L1 SKAP1 SKAP2 SLA SLAMF7 SLC16A1 SLC16A10 SLC19A1 SLC25A26 SLC25A29 SLC25A5 SLC2A3 SLC34A2 SLC39A4 SLC39A8 SLC8A1 SLCO2A1 SLF1 SLFN12L SLFN5 SLIT3 SLMAP SLPI SMAD1 SMAP2 SMC2 SMC4 SMCHD1 SMIM12 SMOC2 SNRK SOCS3 SOD2 SORBS2 SOX4 SOX6 SP100 SP110 SP140 SPARC SPARCL1 SPATS2L SPC25 SPECC1 SPIDR SPINK5 SPINT2 SPON1 SPP1 SPRY1 SPTBN1 SPTLC2 SQLE SRGAP3 SRGN SRP14 SSBP1 SSH1 SSR4 ST6GAL1 ST6GALNAC3 ST8SIA4 STAG1 STAMBPL1 STAT1 STAT5B STC1 STEAP4 STK17A STK17B STK33 STK4 STMN1 STOM STON2 STOX2 STRBP STXBP5 SULF1 SUZ12 SVEP1 SWAP70 SYK SYNE2 SYNGR2 SYNPO2 SYNRG SYT1 SYTL2 TACC1 TACC3 TACSTD2 TAGLN TAOK3 TBX2 TBXAS1 TC2N TCEA1 TCEAL2 TCEAL4 TCEAL9 TCF4 TCF7L2 TCIM TDO2 TEAD1 TEK TENT5C TEX14 TFEC TFPI TFRC TGFBI TGFBR2 TGFBR3 THBD THBS1 THBS2 THEMIS2 THSD4 THSD7A THY1 TIE1 TIGIT TIMP1 TIMP2 TIMP3 TJP1 TLDC2 TM4SF1 TMCC1 TMCC3 TMEM132B TMEM156 TMEM176B TMEM52B TMEM68 TMSB10 TMSB4X TMT1A TMTC1 TMTC2 TNFAIP2 TNFAIP3 TNFAIP6 TNFAIP8 TNFRSF13C TNFRSF1B TNFSF10 TNFSF13B TNFSF14 TNNT1 TOP2A TOX TPI1 TPM1 TPM2 TPM3 TPM4 TPPP3 TPRG1 TPT1 TPX2 TRAM1 TRPC6 TRPS1 TSC2 TSC22D1 TSC22D3 TSPAN7 TSPO TSTD1 TTC33 TTK TUBA1A TUBB TUBB4B TXN TXNIP TXNL4B TYMP TYMS TYROBP UACA UBAC2 UBC UBE2C UBE2D2 UBE2E2 UBE2H UBE2T UBXN11 UBXN2B UCHL1 UGT2B7 UPP1 UQCR10 UQCR11 UQCRFS1 UQCRH URI1 USP25 USP53 UTP23 UTRN VAMP5 VAMP8 VCAM1 VCAN VIM VMP1 VPS28 VWA1 VWF WBP1L WDR11 WDR59 WFDC2 WIPF1 WT1 WWC1 WWOX WWTR1 XBP1 XKR4 XPR1 YAP1 YBX1 YBX3 YES1 YWHAH ZC3HAV1 ZCCHC7 ZEB1 ZEB2 ZFHX3 ZFP36 ZFP36L2 ZFPM2 ZNF331 ZNF518A ZNF521 ZNF608 ZSCAN31
Column: aging-16-205536-s002.xls-04_cellMarkers-Unnamed_6

Genes (26): APBB2 CALM1 CD2 CD3D CD3E CD3G CD96 CFI CXCR4 EGR1 EMP1 EPCAM EVL GBP2 IFI27 IGFBP7 IL2RG ISG20 NPAS3 PFN1 PYHIN1 SERPINB9 TCEAL4 TIMP3 TMSB4X TSC22D1
Column: aging-16-205536-s003.pdf-0-Id

Paper: PMC10929824
